Paper: PMC13547247
Source: Rummagene, which extracts columns of genes from supplementary tables. Genes are given as human symbols even where the study used another organism, and not in the table's order.

Column: 41467_2026_76444_MOESM7_ESM.xlsx-Figure_1E-Unnamed_1
Genes (5): IL18, IL6, IL10, IL2, IL15
